Paper: PMC12110546
Source: Rummagene, which extracts columns of genes from supplementary tables. Genes are given as human symbols even where the study used another organism, and not in the table's order.

Column: iovs-66-5-29_s003.xlsx-marker_cluster-gene
Genes (2184): TIMCC MCMDC2 IP6K2 NDFIP1 IGFBP5 GABARAPL1 UBE2E3 NDUFA10 FOXD2 HLA-E MCM3 ZNF432 MRPS6 RPL8 ARMCX3 ZNF593 SUMF2 EXT1 PLEC MTPN MT-CYB SPC24 IPO5 KIF2C BZW1 PSMC2 CENPU MGARP MGST2 DCTN3 SUGCT CD164 SPTBN1 EDF1 MRPL13 NAT9 PDGFRB PTGR1 ATAD5 SURF1 BTG2 BLMH HSD17B10 PPIC AKT1S1 CACNA1C NBPF1 HMGB2 PPP1R14A CD24 OST4 BCL2L12 FANCA MAMDC4 SMG1 BST1 AMD1 NFU1 CCDC88A EPG5 TMEM47 DST PDLIM1 PCDHGB5 BMP4 ZMAT2 GOLGA4 PDE5A AAK1 CYB5B TSC2 DNMT1 ITM2C CDH6 RBMS1 ATP6V0D1 TUBB4B RPL31 COL12A1 FSTL1 KIFBP MATR3 C5orf24 DNAJC25-GNG10 LMO2 MALSU1 RHOQ SRP9 GGT1 FBLN5 ADAM9 RBM26 PAM16 ARMC10 HMGN3 PLPPR2 ESCO2 SKA2 AHSA1 BUB3 RAB1B GPX8 SLC25A5 VDAC1 XPC CA12 SRSF4 RNASE4 EIF2S3 PLGRKT H2AZ1 SET EIF4G1 NCAPD2 IER3 TBCA UQCC2 LURAP1L ALPK2 SEPHS1 SYMPK PERP HDAC7 ANXA3 CHD9 FAM114A1 CEP55 DDIT4L CENPF GLOD4 ZNF302 NONO SNX17 MOCS2 SEC61B PET100 MCM7 RBPMS APPL1 MEA1 VPS28 CERCAM CHLSN RAI14 CRTAP SMC3 TUSC3 BRD7 TFDP1 PNP GDF15 SPON2 RACGAP1 CAPG EGFR COPS9 HAUS8 SEC13 NDUFS4 SMC1A TACC3 CAMLG CHEK1 PCBD1 ANXA6 FST NAA50 MRPL14 MAP4K5 SSRP1 HNRNPA2B1 PRICKLE3 MRPL12 PJA2 DTYMK PCYOX1 AP2B1 SYNC CEBPZOS HSPH1 KIAA0586 BHLHE40 TMEM158 LMO7 POLR2A EIF2B2 EBF1 PCDHGA9 HSPB2 ISOC2 AP3S1 UGDH MAN2A1 RBM8A ITPRID2 ANXA4 CDKN2D SYNJ2 ERCC6 BARD1 MGAT4B BBLN PSMB1 CLTA TEAD1 KIFC1 EIF4A3 BUD23 MRPL28 PSMA7 RNF181 SHOX OLA1 RPA1 GTF3C6 HIGD2A AGO3 HSPA1A TUBB USO1 AHNAK2 VPS53 CENPK NPM3 FAM50A RABL6 DDHD1 FOXL1 SEM1 PAQR4 MEDAG URM1 ASF1B SYNGR2 CDH2 PTX3 HADHB PSD3 CCNL2 COPS6 LXN NFAT5 COL11A1 HSPA14 ZNHIT1 PON2 PALM2AKAP2 LTBP2 NIPA2 ZNF26 SF3B3 TSR2 RPS4X MAGED1 MEF2A WDFY2 CDK2AP2 DAP FHIP2A PPP1R18 ENPP2 PAFAH1B3 TMEM14C NFIA SOX4 MYO19 SEC61A1 HPRT1 LAGE3 KIF23 SSR4 ZNF706 EHD1 F3 RNF167 TMOD3 RALA SRP72 KPNA2 SPG11 SACS LSM5 LRPAP1 EBP EIF4A2 CSNK1A1 DPYSL2 CTSL LASP1 SLIT2 VDAC3 RAB3B TIMMDC1 ZNF609 ANKRD10 DPYSL3 PCSK1N RND3 DEF8 ZNF431 RPA2 AMOTL2 SNRPA POLR2F HMOX1 NCOA7 PRKAR2A CYSTM1 AGBL5 EEF1D GNB2 MAP4K4 SLC7A1 NIPSNAP3A ATP6V1G1 RPL34 AURKB DDX10 SNAPC1 MYO1B PCDHGA3 ARMC9 MRPS11 C6orf62 SYPL1 QKI LDB2 C12orf60 PTHLH NHP2 CCDC124 BUB1 RPL37 SGK1 DDAH2 OGA CREB5 EFHD2 CARHSP1 PNKD MT-CO1 AKAP12 PLAUR CRLF1 STIP1 MASTL DDX46 CDC6 TSPO EIF1AX TEX30 HSPE1 SRSF3 SNRPC CENATAC FBLN1 TLN1 SQLE PAK2 SNAI2 SLC20A2 HEBP2 NABP1 RAMP1 SDF2L1 DESI1 ETS1 CKS1B ARPC1A PKD1 PCOLCE EMC6 NDUFB4 PCDHGC3 MT-ATP8 SNX2 FAM24B HACD3 MANF MCUB NHERF1 HSPB1 PLAGL1 THBS1 CACNA1A TOMM22 PCDHGB7 MAN1C1 RANBP1 PCDHGC5 CLEC2B HMGB3 INHBA KIFC3 LPCAT4 INTS6 UQCRB CLIC1 POLR3A RBBP7 ALCAM LPP NBDY DBF4 NDUFS6 HNRNPDL THSD4 SLC12A6 COL14A1 CETN2 SLPI RAD21 SEC62 GPN3 NDUFB9 FABP3 GPX1 TIPIN GINM1 HMGA2 EIF3J ZYX FRMD4A PHLDB1 CDK1 SPC25 PIEZO2 PHLDB2 HSPE1-MOB4 MYO1C MSMO1 LAMC1 RPL7 PCMT1 DNMBP SMS DDX3X RMDN1 DUSP6 GNG11 FAM162A FOXM1 MCTS1 YIPF5 MT-ND4L PCYT2 SRI ATP2B1 ADH1B UBE2D2 SAT1 SOD3 TRAM1 MXD4 MRPS7 SIGMAR1 SERPINF1 COXFA4 UBE2S POP7 LUC7L RBM3 MACROH2A1 PCDHGA5 MCM4 CACYBP DDX39B PAIP2 RBMS2 KPNA3 RUVBL1 GINS2 MIEN1 RNASEH2A SDHB CLSPN SPARC EZR RAB32 NDFIP2 RNPS1 TUBG1 TTC17 BICD1 TNXB METTL5 PHACTR2 SULF1 TCEAL9 PDZD11 SLF2 TK1 PIAS2 PRAF2 ANAPC13 CYC1 CIMIP2A SAE1 GFUS PITX1 PSMA2 EMG1 IDH3G ZNF397 RAB1A TTC19 TSLIG1 KPNA4 ZEB2 DYNLRB1 HNRNPUL1 SHISA2 MRPL3 HNRNPA3 SELENOM ZWINT ITGAV SGCB TOMM5 RAB7A SLC7A5 SLC40A1 RBBP6 COX17 SLC7A2 HLA-B QDPR NUDT15 MAPT SPRY2 AK3 ACAT2 NR2C2AP CTSB UBE2H GPC6 LARS1 MIS18BP1 CS TBL1XR1 PLSCR4 CKAP2 CKAP2L SH3D19 NDUFB3 CSTB HELLS NOC2L PTPRM C1S VEZT GLB1 ARL6IP1 SHCBP1 CRLF3 ZNF605 SNX3 PCDHGA1 HAGH DSG2 TMEM106C UBE2B TAF9 ZZEF1 SPG7 GFRA1 RPL35 HIGD1A PCNP SEC63 PGK1 CAMK2N1 SMARCA5 FGFR1 PDE1A CCT4 CYBRD1 EIF2AK1 WTAP PCM1 BCLAF1 CREBZF OAF ST13 CTHRC1 COL3A1 TRIP13 RPL3 MIS18A TMEM109 PCBP1 RDH10 PTCD1 CAPZA1 LMAN2 WDR1 SEMA3C ITGA5 NUDCD2 ARLN ANP32A IGBP1 AIMP1 GMDS FSCN1 MED10 WDHD1 RAB14 CDV3 SNRNP70 SH3BP5 ZIC2 LSM6 EXOSC7 SUZ12 DNAJC21 TRAF4 REEP5 HSBP1L1 ARRDC3 ALYREF GUK1 NDUFB6 FAM174C ASB6 CSE1L LSM2 ITGB4 DAAM1 KRT7 CDCA3 CDIPT DYNLT3 CLPTM1L PLOD2 TFAM ZNF83 PPHLN1 STMP1 CLDN11 DCTN5 LSM1 DEPDC1 ZFAND5 TUSC2 HAS2 SEC14L1 LAMP2 RTL8A CEBPD SMARCA2 PDIA5 GALNT5 POLR2J CCT8 TMEM134 DCTPP1 PCDHGC4 VOPP1 IFT57 HMGN1 AHR SMPD4 SESTD1 ATP13A3 PCDHGA6 RPSA DPH1 MTLN CTPS1 CRIM1 PCNX1 TMEM167A PSMD3 SPOCK1 NLRP1 PIK3C3 MOB4 DSTN TPM3 CMC1 VAMP2 MRPL41 TUBB2A UGCG XRCC6 PXN NUDT21 ODC1 S100A10 SERF1A SNX9 ORC6 COPS5 BOLA2B MTHFD1 NUP62 GGCT KIF22 DCBLD2 PRSS12 MAPRE1 RSRP1 P4HA2 RPL39 B4GALT1 LRRC59 MRAS COX7A2 POLD4 TRIM28 BORCS8 UTRN NDUFA1 RPS3A TJP1 PDIA4 ZNF75A SOX11 NR2F2 G3BP2 SRGN HSPD1 HMG20B ARHGAP11A KMT2E CSAD TNPO2 POLE4 MRPL18 TMPO HDDC2 MBD2 EPN1 ELOC RPS23 GOLGA3 PSMD1 MGA MEOX2 PFDN1 SAC3D1 LAPTM4B TPR EEF1AKMT2 NASP MALL BRI3 SSR3 TAX1BP1 BAZ1A GPR78 DIRAS3 PIEZO1 SERPING1 PCDHGB3 GTPBP4 SOD2 SLC11A2 MRPS10 MRPS18C LAMB1 REEP3 PFKP NT5E TTK APP KNL1 NPAS1 KNSTRN S100A4 CLIC3 FBXO5 TUBB2B DIAPH1 MRFAP1 PCDHGA10 MRPS21 CCDC152 NDUFA7 RAD51AP1 BNC2 ANKRD9 NTAN1 COLEC12 PRCD DDTL NTMT1 ATP6V0E1 ATOX1 RNF13 TCTA GSN SDCBP ARMCX1 PLAAT4 AKT1 TCEAL4 EIF4E2 SAP30 PCDHGA11 DZIP1 GIPC1 TRAPPC4 MLLT10 SLC20A1 ADH5 PRELID1 PIMREG POLDIP2 SUMO1 FUCA2 MSANTD3 RPS12 RWDD4 NEK2 NUP58 TNPO1 AKIRIN1 YWHAG PLIN2 COL8A1 PDCD10 SF3A3 FGL2 RNASEH2B GLRX MDM2 LRRFIP1 POLD2 EIF3B DPP4 RACK1 MTDH EIF3H ARF3 SF3B6 CCDC34 LGR4 SLC25A20 BAG2 ITGA3 FGF7 AKR1C2 ZNF587 PGRMC1 CENPX CANX ECI2 CEMIP IQGAP3 CYCS ABCD4 ACLY METRN SUMO3 PTTG1 ACKR3 PRPF39 PTRHD1 SLC26A2 SRA1 SDC2 DCAF13 SSBP1 PRDX4 UBE2K TYMS TTC1 SNRPD3 KLF2 CDKN1A CDT1 PTN ATF5 CDCA2 RPL29 WBP11 GMNN RHOA HINT1 RPL7A SON SRSF1 RMND5B ASAH1 CENPV PLAAT3 DHX15 LEPR FAM171B PRPF8 CMIP MORF4L2 AKR1C3 PNRC1 PSME2 RBX1 TXNDC5 IFITM1 FAM107B RECK MEGF6 HMGA1 CUTA GPS2 CITED2 ATG10 SND1 UFD1 NBPF15 MRPS24 NOP58 ADAMTS5 PCDHGA8 PLD4 NHLRC3 DBI RFC5 EIF1AY RHOB SMAD7 SELENOP CTCF SP100 FYN U2SURP PFN2 RAC1 BIRC5 SNRPE CIP2A YIF1B ERLEC1 ID4 YWHAQ RGMB TFPI2 SPCS3 FOXP1 MACF1 FBN2 PAWR ELAVL1 TAF7 CSNK2B SMC4 DARS1 CERT1 MSH6 DEK BCAP31 SFRP2 G6PD H2AC6 BNIP3L KHSRP NDUFB5 MARCKS PCDHGB4 CMBL C19orf33 TIMM10 XPO6 VCP PEDS1-UBE2V1 DCTN6 KDM5B SEC11C SVEP1 PDGFRA CDC20 RPL37A TMEM160 RRP36 RHOC NDUFAF3 EGR1 CKB THSD8 FBL FSCN3 SUPT20H ARF1 AKIRIN2 RFLNB BPNT2 PPME1 BCAT1 ELP5 SZRD1 SNRNP40 ID1 AP1G2 GCC1 MRPS33 BCL2L2 GLTP MAPK8IP3 CAPZA2 MOB1A EPB41L2 FUNDC2 BRCA2 PHPT1 LACTB DSP AP2A1 PA2G4 POLR2H SMAD9 CCNL1 MT-ND6 FXR1 COL6A3 PENK RAB9A PSMB9 SLC39A7 DPF2 RBP1 TEX264 ABCE1 RBIS SPTSSA GJA1 CYP51A1 HSPA5 PDAP1 ZNF518A RPL36A FMNL2 MTCH1 ROMO1 INO80C MRPS12 FAM111A FNDC3B MT-ND3 SAR1B MPLKIP BGN SERINC1 CKLF-CMTM1 ZNF814 TXN COL5A2 FHL1 EIF6 NFIB NBL1 ATF4 IDH1 RPS4Y1 SSB RRM2 STING1 PDGFRL ZNF280D VGLL4 TADA3 OLFML2A BIVM CHPF MRPL22 RIPOR2 CCAR1 PAXX CPA4 SELENOK SGO2 LAMA5 MAP2K3 RPL10A ACTL6A POLA2 DNAJB6 UFSP2 C11orf91 UHRF1 KRTAP2-3 NUMB PTBP1 RFC1 NMT2 SCRG1 OCIAD2 NR2F1 HECTD4 FARP1 POLR2B COX6C MAML2 KCNMA1 KHDC4 ELN TIMP1 BIN1 YPEL3 COMMD1 SEC61G MT-ND5 FBXO32 SRPK1 H4C3 WSB2 CIT RPS6 FN1 MT1X PCOLCE2 MT-CO2 UBXN4 LARP1 RPL30 COL6A1 FLNA NDUFA5 MEST STK17A CDC42EP3 ADCY6 TMED9 NANS MAPK1IP1L PDK3 RRM1 NAA10 FAM3C TSC22D1 PPIG ICMT DDT ATP5PF TBPL1 H2AX SUB1 TRPM7 MYL9 DAB2 GPAA1 EID3 PTGDS COX5B MICAL2 ITGA11 BASP1 KIF11 EMC10 FKBP1A TCEAL8 TKFC PDLIM5 MT-ND4 RUVBL2 RHOD SNRPG AP1S2 ABCC1 FJX1 HNRNPK HDGFL3 PDLIM7 GRAMD2B STAM SRPX E2F5 SPTAN1 TOP2A MYEOV CMTM6 CTSC TPM2 UCHL3 RAB8A ATP1B3 ACTB CENPM KMT5A ITGB1BP1 PAPSS2 DOCK5 BRK1 PPM1G ZNF528 ACIN1 SLC75A1 PLAA RRAS2 COX20 SCX DKK1 FOXC2 FKBP1C EBNA1BP2 RPP30 LOX MYH9 CSRP2 TOB1 COL6A2 TFPI ALDH7A1 ZDHHC17 SHISA5 PSIP1 RGS5 CBFB CAVIN2 ARPP19 CD109 LRTOMT ADGRE5 REV3L CDKN1C WSB1 ARL6IP5 SMIM19 CTSA KCNK6 GPR135 SLC25A37 SMDT1 YEATS4 ZNF581 ZNF667 TMEM259 JMJD1C CBX3 TMEM230 RPS10-NUDT3 MAP1B OLFM2 SYNE2 NDUFB11 CAMK2D TPD52L1 CMC2 ARPC4 ADRM1 FAM111B UQCR10 UBE2C GOLGA8B GAS1 RBM42 MARK3 CKAP5 PLK1 SPINT2 PNN ARPC2 TMEM205 CEP164 FUZ SUPT16H WNT2 PLA2R1 EEF1E1 RPS21 AKAP9 NDC80 ATAD3A PPIH DNAJA1 PICALM PGP CENPN LAMTOR4 SLK EXOSC8 USP54 SMCO4 NSD2 EMC9 PAGR1 PLTP CDCA4 HMGN2 CREB3 FBLN2 FKBP9 UQCRQ SUCLG1 BAZ1B USP53 ANLN PPP1CB LRRFIP2 NAGK ATOSA BTF3 LIMS1 MT-ATP6 EMD ID2 UBE2N TMEM208 ATP6V1E1 ITGB5 GNG5 TNNC1 PABPC1 CYP21A2 VAMP5 KIF20A TGFBR2 AKAP13 LYRM4 MYSM1 LENG9 TGOLN2 DUSP1 CDKN3 BOD1 MRPL23 CTNNAL1 MED28 CDKN2A SNRNP25 CDK17 GYPC DNAJB11 CIRSR IDH2 PCDHGA2 WIZ PPP3CA ATRX GLS RPN1 ELOVL1 PRSS3 SEC31A ZSCAN30 PIDD1 HERC4 AEBP1 EEF1A1 LLPH C11orf98 CEMP1 LAMA4 RPL12 USP14 HLA-C ATG3 IFI44L CPZ YWHAZ G2E3 MMP14 RNF103-CHMP3 GPATCH2L SCARB2 NFATC2IP PUF60 SCOC VEGFA ABRACL BCAP29 SPCS1 SVIP ESM1 MAGED2 HNRNPD ZMAT3 PHF19 CENPA NDUFC1 TRIM59 RARS1 FAM43A RPS7 TRIM14 LSM4 PSMC3 PDIA6 PSMD6 NDUFA2 UBE2Q2 ARPC5L GRB2 VPS13C SNU13 CPE FSTL3 TRA2B ATP6V0A1 UQCC5 MAP1LC3A PCDH18 YWHAH NAE1 SLC4A7 UTP11 SERPINE1 PSMG3 MYO9A DNPH1 PTGES MPV17 EEF1B2 NCS1 DDX18 COL16A1 S100A11 CNBP DDA1 COL4A1 PNISR RRAGA CREG1 BOD1L1 GNAS RIMKLB FNIP1 S100A16 EIF2S1 CXXC5 LPAR1 IMMT KDELR2 CCL2 NUF2 GNL3 IMPDH2 MCRIP2 ASPM EIF1B ZRANB2 GJB2 ACTR2 ATP6V1F CCNI NEK10 PLCD3 ILF3 MRPL53 IGFBP7 ASAP1 COL4A2 SPON1 RPS14 CTNNA1 ANAPC5 COMMD4 CFD IL6ST STAT2 HEXB G3BP1 SPHK1 CMSS1 CYGB DDB1 MED31 SCN8A ANKRD37 BDNF BEX3 H1-10 DBN1 UGP2 POSTN NSMCE4A RPL14 TRABD2A CHCHD3 RAB2A KANSL1 MSN PPFIBP1 LHFPL6 ERCC5 UBTF SIX1 PPP1R7 SPATS2L AOPEP SLIT3 FIP1L1 SLC25A11 MAGOHB TMEM64 MRPL33 NHERF2 DLGAP5 TENT5A CCN2 GTF2H5 TBC1D3C UBE2Z FBXL18 MFF PRDX6 PKP2 UXT B4GALT4 TES ANGPTL2 ATP5ME ADI1 URGCP-MRPS24 SLC4A4 SNRPA1 STT3A ZFHX4 PRC1 DTL NR3C1 NPIPB5 TACC1 DAZAP1 MAD2L1 CALU SARAF PCDHGA7 HYLS1 USP1 NUCLEOLIN ARF4 STOM LYPLA2 NDUFA6 SSNA1 PPDPF MYL5 CTSK DCAF7 CD99 TIMELESS KDM2A HACD1 CDC5L SLTM AP1S1 ZBTB20 ENY2 SAMD1 NIFK MCMBP ANXA5 YWHAB PBRM1 EMP2 ATG12 PLP2 PLEKHJ1 OSTF1 FOSL1 COPS8 LOXL2 SLC12A2 SHOC2 FDFT1 UBE2V2 CRIP2 PPIA MKI67 FAM149B1 WDR11 HRAS FGF2 TASOR2 HSP90AB1 NICOL1 WDR37 ITFG2 LIG1 TOMM6 NFE2L2 ASPH C11orf24 SMURF2 GNAI2 SWI5 NDUFB2 SERPINE2 UCHL1 WDR76 SLC25A39 MIF FHL2 IK MRNIP CCNB1 CAST BUB1B CDKN2C POLD3 IFI6 MSI2 MCFD2 UACA TFG PRG4 ZCCHC17 SMIM14 HPF1 GOLT1B GGCX MDH1 PI16 PTGIS BAZ2A CCDC51 GNPDA1 NTN4 ATP5MF TNRC6A MORN2 HJURP NUDT1 EZH2 ATP6AP2 MCM10 CTSF HDLBP OGFRL1 XRCC5 SMIM15 DYNLT1 RPL35A OSTC BRCA1 GNPNAT1 SOD1 PCDHGB2 CHMP5 MRPL47 CHMP3 PDCD6 APOE CELF1 VBP1 CHCHD10 IL18 SUGP2 BTG3 AKR1C1 THOC7 CITED4 HAUS1 RAB27B SRP19 UGGT2 MAD2L2 PYURF STOML2 RBPJ ATP5PO NFKBIZ DKK2 CDK10 TNNT2 PHAX BMP6 TMSB10 H2AZ2 PSAT1 SLC7A11 AHCYL2 EIF5B PHYKPL KPNA6 COL5A1 STC2 CCDC142 ACSL3 SULF2 SLC7A6 IFI27 MXD3 ANP32B TRIAP1 RECQL WWTR1 RPL24 CCNA2 PRH1 GLT8D1 DUSP5 RHOBTB3 EIF2A ZNF224 PVR CDCA8 NSD3 TCP1 NTM LMNB2 COL1A2 DECR1 HNRNPA1L3 GTSE1 SESN3 IGFBP2 NUDT16L1 HMMR PALLD INPPL1 ANAPC15 S100PBP RPS20 MGAT2 COX7A2L TFPT RPL10 SFT2D1 PBK DICER1 CLCN6 OGN MDH2 MAF JAM3 GLO1 CHD2 ANKRD1 RARRES2 KLF4 CBX1 PRDM2 CYFIP1 RDH5 PSMD14 VASP CCT7 AP3D1 CAV2 THBS2 NOL7 TNFRSF11B DNAJC9 PGF LAPTM4A MT-CO3 CKLF CENPH SS18 RPS27A G0S2 ARL5A SSR1 UBE2D3 PDCD2 PRKDC DGUOK CPSF6 MON2 GDF9 RPS27 DERL2 PTP4A1 C1GALT1 RPS19BP1 SELENOT NAP1L4 INSIG1 PRPF40A ANTXR2 SHTN1 CEBPB FEN1 DIAPH3 MLX HSPA4 WDR73 COPS3 MYO9B FLNC STK25 RHEB GLG1 ARL4C ZMYM2 PWWP3A EXOSC9 TOMM7 FILIP1L RPL39L SNRPB FIS1 DPY30 SMPDL3A TWIST2 CHCHD2 XTBD1 TMEM14B RNF207 RTN4 SMC2 GNG10 KRT18 SERPINI1 SLC25A6 DBNL RAD51 NUDT3 CCNG1 RPL22L1 ALDH1A3 MGP RHOT2 LSM8 LCOR CREBRF ADAM12 BAG1 NUSAP1 FOXC1 EHBP1 COX7A1 ANKLE2 TMX2 ATP8B1 ACOT7 CHFR MTHFD2 MGRN1 ILF2 DERA HLA-A NCAPG DCLRE1C LTO1 FLOT1 LY6E IL13RA2 PAM LRRC17 RFC4 PRR11 TECR KLF5 TPBG GRIP2 RBMS3 SPOCD1 ZC3H15 CORO1C ENG SPIRE1 PIN1 TCEA1 PTMA NUCKS1 TGFBI SPAG5 AK1 CKS2 CDC27 RPS18 IGFBP1 OCIAD1 UBE2R2 TIMP3 RPL36A-HNRNPH2 CCNB2 SQSTM1 USP15 MZT2B POP5 PRICKLE1 NPM1 ZNF320 TWIST1 EIF3E SUPT5H SERPINB6 VMA21 VCAN GOLM1 STK17B TXN2 ZFP36L2 RPA3 GSTK1 ORMDL2 TXNDC9 ORMDL1 NDUFA8 SMARCC1 BBX DDX39A IL1R1 IPO7 SEMA3A UBE2T DYNC1LI2 RIF1 COX7C AKR1B1 PCLAF HEG1 FABP5 DGKH TM4SF1 TRIOBP SLC38A1 ATM ATP5MC3 SF3B5 CCDC80 AP2M1 MT-ND1 MCM5 HDAC2 ANKDD1A LGALS1 PAPPA IER5L MAF1 MAZ TAGLN2 HAT1 GGH LENG8 MYO10 UBE2V1 MZT1 CLTB PYROXD1 SBSPON PSMC3IP MRPL15 KATNBL1 ANP32E IREB2 ATP5MF-PTCD1 NETO2 HNRNPL P3H2 EMC3 MBNL1 SMARCA4 NF1 PCDHGB6 SLC6A6 GRHPR RBBP8 ARGLU1 DHFR TMED7 SKP1 COX7B SERBP1 GOLGA8A PLK2 TPX2 CD47 SBDS RTL8C MAP3K20 DYNC1I2 CLEC3B NIT2 ZNF91 ZWILCH BOLA3 RNF7 NSA2 SF3B1 PDLIM2 LSM3 ELOF1 KIF20B TMEM165 CDK6 ARL4D PKMYT1 PCDHGB1 CENPE LUM NAA25 ARF5 TRIP6 CNOT7 TROAP RFC3 NT5DC2 ANXA1 NPR3 PITHD1 ARHGAP23 MAT2A SH3BGRL TAF15 RPS10 SPDL1 ATP5F1E DDAH1 RALGAPA1 NID2 TMSB4X HES1 ZNG1F EIF4EBP1 LUC7L3 HECTD2 RB1CC1 DMAC1 PSG5 CCDC71L CENPW FOXD1 SRSF10 GOLGB1 NAMPT EFEMP1 FLNB MMP1 ARHGAP22 ECT2 ASPN TMA7 ACTR3 PARPBP PDLIM4 NRP2 DCXR LRR1 AURKA AFAP1 PLEKHA3 TCEAL3 CCT6A EME1 ZBED11 PSMB7 PRPF31 TARS1 ZFC3H1 ASS1 OVCA2 GPNMB PITX2 HNRNPH1 CST3 MEAK7 MELK CTNNB1 RAD23B ERGIC1 DDX21 S100A13 PCDHGA12 PCNA GAS2L3 YIPF3 CAV1 NAV2 PPIF RBM17 ENOSF1 FMC1-LUC7L2 ATP6V1C2 LSM10 RPL9 MPRIP KIF4A PLAT RWDD1 PSMD2 FAR1 PFDN2 RPL32 KRT19 SLC25A4 PTS GPRC5A CALM2 UBA2 COPB2 FNBP4 C1R RBMX ERRFI1 CLU ANTXR1 NPW SRSF7 SMCHD1 GXYLT2 NCAPD3 RAD50 NPDC1 VRK1 UBALD2 PPP2CA NPIPB13 MRPL17 HSPA9 AZI2 SMIM3 PHC2 SLBP POLR3K MRTO4 TKT PHLDA2 HARS1 SCARA3 TOP1 FGD4 XPO1 RPL15 KIF1C CYP1B1 RPL26L1 DPP7 GADD45B ARHGEF12 CREB3L2 CEP95 CYB561A3 CDK12 ATRAID POLR2K CAPRIN2 MT-ND2 CNOT9 FANCI CHI3L1 CORO7-PAM16 PCDHGA4 PRRX2 CALD1 MYC NT5DC3 PLEKHG4 SDC4 NUP37 LBHD1 SEC24D CSRP1 SH3GL1 TNFRSF12A TLK1 BTAF1 FAM120A CENPS SYAP1 MAP4 CHAF1A SERP1 ARPC1B PLAU RGS4 ECRG4 ARID1A STX7 GOLIM4 SURF4 CCT5 KIF18A MZT2A CCND2 PAMR1 SPTLC3 WEE1 ABI2 CFI GPSM2 ADM NIPAL3 SPATS2 IGFBP3 UBE2A OSR2 STAT1 MAPRE2 ABI3BP S100A6 TSR1 DENR SYNCRIP TSPYL1 SRSF11 HNRNPAB BUD31 PAICS ATAD2
